Paper: PMC11312048
Gene lists read by software from the paper's tables and supplementary files (Rummagene). Names were converted to human gene symbols, whatever the organism studied; row order is not kept.

Column: ijms-25-08231.nxml-Table_2-Gene
Genes (6): MAPK3, TXNRD2, GPX4, HMOX1, FGF2, AKT2
